Paper: PMC9479255
Source: Rummagene, which extracts columns of genes from supplementary tables. Genes are given as human symbols even where the study used another organism, and not in the table's order.

Column: 13075_2022_2908_MOESM2_ESM.docx-0-Gene_Symbol
Caption: been reported to transform FLS into cells that produce a variety of arthritogenic molecules [**1**]  Additional file 2: Supplementary Table S1. TET3-mediated upregulated genes. Supplementary Table S2. TET3-mediated downregulated genes. Supplementary Table S3. Results of functional enrichment analysis. Supplementary Table S4. KEGG pathway analysis. Supplementary Table S5. Demographic, clinical, and biochemical features of RA and OA patients whose synovial tissues were used in the experiments
Genes (52): ACTA2, ANKRD30B, ARSJ, BIRC3, CD83, CEMIP2, CNN1, COL4A1, COL8A1, CRH, CTHRC1, CTPS1, CXCL1, CXCL2, CXCL3, CXCL5, CXCL8, FADS2, HERC5, HYOU1, IER3, IFI44L, IL1B, ITGB3, KIT, LIF, MINAR1, MLLT11, MYOCD, NEFM, NTRK3, NUAK2, OAS1, OR5D14, PID1, RASGRP1, RELB, RSAD2, SCG2, SINHCAF, SLC2A6, SLIT2, SMC6, SPRYD7, SRF, ST3GAL1, STARD4, TEAD3, TNFAIP3, TNIP3, USP31, ZNF697

Column: 13075_2022_2908_MOESM2_ESM.docx-1-Gene_Symbol
Genes (39): AHNAK2, AK1, ANKRD29, ASAP3, CALCOCO1, CASTOR2, CKB, CLEC3B, COPZ2, COXFA4L2, CYBRD1, DMGDH, DNAJC4, ERMAP, EXOC3L1, FAM89B, FAXDC2, GABARAPL1, GPER1, GPX3, IFITM10, JCHAIN, OCRL, PCOLCE2, PDE5A, PDGFRA, PLCD3, PLCE1, PRG4, PSG3, RNASET2, SBSN, SERPING1, SESN3, SLC2A12, STEAP4, TMEM238, WASHC3, YPEL3
